Paper: PMC10607718
Source: Rummagene, which extracts columns of genes from supplementary tables. Genes are given as human symbols even where the study used another organism, and not in the table's order.

Column: ijms-24-15461.nxml--Variant
Genes (5): ABCA7, SORL1, GRN, PSEN1, TOMM40
